Paper: PMC4996824
Gene lists read by software from the paper's tables and supplementary files (Rummagene). Names were converted to human gene symbols, whatever the organism studied; row order is not kept.

Column: fnhum-10-00424.nxml--Gene
Caption: the function of the majority of these genes is poorly understood (Dixon-Salazar and Gleeson, 20**1**)  Candidate genes with their biological effects and functional effectsAPOEBDNFCHRNA4COMTDRD4HTR4IGF2MAOASLC5A7 (aka CHT)SLC6A3(aka DAT1)SNAP25
Genes (9): IGF2, DRD4, MAOA, SNAP25, BDNF, CHRNA4, APOE, HTR4, COMT
